Paper: PMC11141511
Source: Rummagene, which extracts columns of genes from supplementary tables. Genes are given as human symbols even where the study used another organism, and not in the table's order.

Column: v319.xml-Table_1-Gene_name
Genes (14): TLR10, TLR4, TLR5, TLR7, TLR9, TLR1, LY96, SDHA, TLR6, CD14, TLR3, TLR2, B2M, TLR8
